Paper: PMC11794580
Source: Rummagene, which extracts columns of genes from supplementary tables. Genes are given as human symbols even where the study used another organism, and not in the table's order.

Column: 41598_2025_Article_88174.nxml-Table_3-Parameter_1
Genes (5): C4A C5 C6 C7 CD1A
